Paper: PMC6449374
Source: Rummagene, which extracts columns of genes from supplementary tables. Genes are given as human symbols even where the study used another organism, and not in the table's order.

Column: 41598_2019_42005_MOESM3_ESM.xlsx-Upregulated_Monosome-Unnamed_6
Caption: were identified as up- and downregulated after adipogenic induction for 24 hours, respectively (Table **S2**)  Supplementary Table S2
Genes (29): AOX1, APBA2, CCK, CEBPD, CRISPLD2, EVA1C, FADS1, FADS2, FBN2, FKBP5, KCNE4, KCNJ8, LMO3, MAOA, MT1E, MT1X, MT2A, NOG, PDE4D, PDE7B, PDK4, RASD1, RERG, RGCC, RGS2, SCD, TMEM158, TSC22D3, ZBTB16

Column: 41598_2019_42005_MOESM3_ESM.xlsx-Downregulated_Monosome-Unnamed_6
Caption: were identified as up- and downregulated after adipogenic induction for 24 hours, respectively (Table **S2**)  Supplementary Table S2
Genes (14): ALPK2, FGF2, HJURP, IL13RA2, INHBA, KIF23, MALL, NUF2, PODXL, PRC1, SEMA7A, SMURF2, TPX2, TTK

Column: 41598_2019_42005_MOESM2_ESM.xlsx-Adipo_Upregulated_Polysome-Unnamed_6; 41598_2019_42005_MOESM2_ESM.xlsx-Adipo_Upregulated_Polysome-Unnamed_16
Caption: change was observed in the expression level of mTOR or mTOR pathway-related genes (Table **S1**)  Supplementary Table S1
Genes (726): AACS, AARD, ABCA1, ABCA8, ABCC2, ABCD1, ABCD2, ABHD15, ACACA, ACACB, ACAP1, ACKR3, ACOT1, ACSL1, ACSL3, ACSS2, ACTA2, ADAMTS15, ADAMTS9, ADH1B, ADM, ADRA2C, AGPAT4, AGTR1, AHCYL2, AKAP13, AKR1C1, AKR1C2, AKR1C3, AKR1C4, AKR7A2, ALDH1A1, ALDH2, ALDH3A2, ALDOC, ALG12, ALOX15B, ANAPC16, ANGPT1, ANGPTL1, ANGPTL4, ANGPTL5, ANKRD16, ANPEP, AOX1, APBB2, APCDD1, APLN, APOL2, AR, ARHGAP6, ARHGEF26, ARHGEF37, ARRDC2, ARRDC3, ARSA, ARSD, ASB13, ASS1, ATOH8, ATP6V1F, ATP8B4, AXIN2, B4GALT5, B4GALT7, BAIAP2, BBLN, BCDIN3D, BCL2L11, BCL6, BEST1, BFSP1, BMAL1, BMP6, BNIP3, BRINP1, BSG, C12orf60, C1QTNF1, C1RL, C1orf21, C3orf18, C5AR2, CA12, CACHD1, CACNA1G, CALCRL, CAMK2N1, CARMIL1, CAT, CCDC102B, CCDC51, CCDC69, CCK, CCN4, CCNG2, CD163, CD1D, CD34, CDH20, CDKN1C, CDO1, CDON, CEBPA, CEBPB, CEBPD, CERS6, CFAP96, CFD, CHCHD7, CHL1, CHLSN, CHMP1B, CHPF, CHRDL1, CHST2, CHST3, CHST7, CHSY3, CIDEC, CKB, CLGN, CNR1, CNTN3, COL11A1, COL18A1, COL27A1, COL4A1, COL4A2, COL8A1, COMP, CORO1B, COXFA4L2, CPM, CPT1C, CPT2, CRELD1, CRISPLD2, CRLF1, CRYAB, CSF1, CSGALNACT1, CST3, CTNNB1, CUTC, CYB5D2, CYBA, CYP19A1, CYP27A1, CYP51A1, DCHS2, DCN, DCXR, DDIT4, DEPP1, DEPTOR, DGCR2, DGKD, DHCR24, DHCR7, DIPK2A, DIRAS3, DKK1, DLX5, DNAI4, DNAJC1, DNER, DOK6, DPM3, DPT, DPYSL4, DUSP1, DUSP10, DUSP4, DUSP6, EBP, EBPL, ECH1, EDEM2, EDNRA, EDNRB, EEF1D, ELF1, ELOB, ELOVL3, ELOVL5, EMC10, EPAS1, EPDR1, EPHB3, EPHB6, EPHX1, ERRFI1, ETNK2, EVA1C, EXTL2, EYA4, FADS1, FADS2, FADS3, FAM162A, FAM167A, FAM20A, FAM227B, FAM234A, FAM43A, FAM53B, FAM78A, FASN, FAT4, FAXDC2, FBLN5, FBN2, FBXL7, FGD4, FGF12, FGF7, FGFR1, FGFR3, FIBIN, FKBP1B, FKBP5, FMNL2, FOS, FOSL2, FOXO1, FOXO3, FPR1, FRAS1, FRAT2, FRZB, FTH1, FYN, FZD1, FZD3, FZD4, FZD8, G0S2, GALM, GALNT15, GALNT17, GAREM1, GAS1, GCAT, GDF11, GFPT2, GGT5, GLRX, GLUL, GOPC, GPC3, GPC4, GPD1L, GPR137B, GPR155, GPRC5C, GPX3, GREB1L, GSN, GSR, GSTM3, GTF2IRD2B, GYS1, H2AJ, H4C16, H6PD, HAGHL, HAND2, HAS1, HDAC4, HEXD, HEY1, HILPDA, HIP1, HIPK2, HLA-A, HLA-DPA1, HLX, HMGCR, HMGCS1, HMOX1, HOXC13, HPD, HS6ST1, HSCB, HSD11B1, HSPA2, HTR2A, HTRA3, ID1, ID3, IDH1, IDI1, IFI44L, IFI6, IFNGR1, IGF1, IGFBP4, IGFBP7, IL10RB, IL18R1, IL1R1, IMPA2, IMPDH2, INSIG1, INSIG2, IP6K2, IRAK3, IRF2BP2, IRS2, IRX2, ISM1, ITGA10, ITGA5, ITGA9, ITPKC, ITPR1, JAG1, JAGN1, KAZALD1, KCNE4, KCNJ8, KCNMB4, KIF26B, KLF13, KLF15, KLF9, KLHL26, KLHL4, KLLN, LAGE3, LAMA2, LAMA3, LAMB1, LDHA, LDLR, LDLRAD4, LEP, LETMD1, LGMN, LIPG, LMCD1, LMO3, LPAR1, LPAR6, LPCAT1, LPCAT3, LRP3, LRP8, LRPAP1, LRRC4, LSAMP, LSS, LTBP1, LYVE1, MAF, MAFB, MAN1A1, MAOA, MAP2, MAP2K6, MAP3K5, MARCHF9, MARCKSL1, MB21D2, MCRIP2, MEGF8, MEIS1, MEIS3, METRN, METTL25B, MFSD12, MGP, MGST1, MID1, MID1IP1, MLLT3, MMAB, MMD, MME, MMP15, MMP17, MNMIP1, MOCS1, MOSPD3, MPLKIP, MPND, MPPE1, MPZL1, MRO, MROH1, MRPL41, MRTFA, MSMO1, MSX1, MT1E, MT1F, MT1G, MT1M, MT1X, MT2A, MVD, MVK, MXD4, MYCBP2, NADSYN1, NANOS1, NAPRT, NAT14, NAV2, NEBL, NECAB3, NEDD4, NEFL, NFKBIA, NFS1, NID1, NID2, NIM1K, NKAPL, NKD1, NLGN2, NME3, NNMT, NOA1, NOG, NOL3, NPR1, NPTX2, NPY1R, NR2F1, NR4A3, NRCAM, NRN1, NRP2, NUDT16, NUDT16L1, NUDT18, OBSL1, OCEL1, ORAI3, OSBPL5, OSR2, OXA1L, OXLD1, P4HA3, PABPC5, PACSIN2, PAPPA, PARM1, PATZ1, PC, PCBP3, PCDH7, PCSK1, PCSK5, PCSK6, PCSK9, PCYOX1L, PCYT2, PDE10A, PDE4B, PDE4D, PDE7B, PDK4, PDZRN3, PDZRN4, PEDS1, PENK, PER1, PEX6, PFKFB4, PGD, PHC2, PID1, PIGL, PIGQ, PIK3C2B, PIK3R1, PIK3R3, PIR, PISD, PITPNC1, PKDCC, PLA2G6, PLIN2, PLOD1, PLPP1, PLXDC2, PLXNA2, PLXNA4, PLXND1, PMEPA1, PNKD, PNRC1, POMGNT2, POP5, POR, PORCN, PPARGC1A, PPFIA3, PPFIA4, PPP1R36, PPP1R3C, PRELP, PRICKLE2, PRICKLE3, PRKN, PROCR, PROSER2, PRR5L, PRRG1, PRUNE1, PRUNE2, PSMG4, PTGER2, PTGES, PTGS1, PTK2B, PTPRG, PTPRN, PTPRU, PXYLP1, PYCARD, RAB11FIP3, RAB20, RAB40A, RAMP1, RAMP2, RAP2A, RARRES2, RASD1, RASL11A, RASL11B, RASSF4, REEP6, RERG, RETSAT, REV3L, REX1BD, RGCC, RGMA, RGS2, RHOBTB3, RNF113A, RNF122, RNF144A, RNF145, RNF150, RNF215, ROBO1, ROR2, S100P, S1PR3, SAA1, SAMHD1, SAT1, SAT2, SCAND1, SCARA5, SCD, SCD5, SEMA5A, SERPINI1, SESN1, SESN3, SFRP1, SFRP2, SH3D19, SH3PXD2A, SH3PXD2B, SH3RF3, SIK2, SLC16A3, SLC19A2, SLC22A17, SLC26A6, SLC27A3, SLC27A5, SLC2A1, SLC2A12, SLC2A13, SLC33A2, SLC35D1, SLC35F2, SLC38A4, SLC3A2, SLC43A2, SLC44A1, SLC47A1, SLC6A8, SLC7A8, SMARCD2, SMCO3, SMIM3, SMIM43, SMOX, SNAI1, SNAI2, SNAI3, SNPH, SNRPN, SORBS1, SORBS2, SORT1, SOX13, SOX4, SPAG4, SPHK1, SPON1, SPON2, SPPL2B, SPTBN1, SQLE, SREBF2, SRPX, SRSF12, SSBP3, ST3GAL1, STAT5A, STC1, STEAP1, STIM1, STK17B, STK32C, STON1, SULF2, SURF1, SUSD2, SV2A, SVEP1, SYNDIG1, TBC1D16, TBX2, TCEAL1, TCEAL3, TCEAL4, TEX2, TFPI, TGFBR3, THEM6, THRB, THY1, TKFC, TKT, TMEM100, TMEM102, TMEM119, TMEM132A, TMEM135, TMEM150A, TMEM150C, TMEM158, TMEM161A, TMEM164, TMEM179B, TMEM42, TMEM45A, TMEM59L, TMEM64, TMEM80, TMEM9, TMT1A, TMTC1, TMTC2, TNC, TNFRSF10D, TNFRSF19, TNFRSF21, TNS2, TPD52, TPI1, TPRA1, TPST1, TRABD2B, TRAF3IP2, TRAPPC6A, TRPT1, TSC22D1, TSC22D3, TSKU, TST, TWIST2, TXNDC5, TXNIP, UGP2, ULBP3, UNC119, UNC93B1, UPF1, URB1, USP35, UST, WASF3, WDR81, WDR83, WNT5A, XYLT1, YBEY, YPEL2, ZBTB1, ZBTB16, ZBTB25, ZC3H10, ZC3H12A, ZC3H12D, ZCCHC24, ZDHHC12, ZDHHC9, ZFHX3, ZFP2, ZFP36L1, ZFP36L2, ZKSCAN3, ZMAT4, ZNF319, ZNF331, ZNF362, ZNF395, ZNF404, ZNF423, ZNF462, ZNF469, ZNF503, ZNF843, ZSCAN2

Column: 41598_2019_42005_MOESM2_ESM.xlsx-Adipo_Downregulated_Polysome-Unnamed_6; 41598_2019_42005_MOESM2_ESM.xlsx-Adipo_Downregulated_Polysome-Unnamed_16
Caption: change was observed in the expression level of mTOR or mTOR pathway-related genes (Table **S1**)  Supplementary Table S1
Genes (971): A4GALT, ABR, ACTR3, ADAM19, ADAMTS3, ADAMTS6, ADAMTSL1, ADGRD1, ADGRG1, ADGRL4, ADORA1, ADTRP, AFAP1, AFF3, AFG2A, AHNAK2, AIDA, AK5, AKT3, ALKBH8, ALPK2, ANK3, ANKRD1, ANKRD30B, ANLN, ANP32E, ANXA1, ANXA3, ANXA8, AP1S2, APBB1IP, APCDD1L, APOLD1, AQP1, ARAP3, ARFGAP3, ARHGAP11A, ARHGAP11B, ARHGAP19, ARHGAP20, ARHGAP22, ARHGAP23, ARHGAP24, ARHGEF28, ARID5A, ARL4C, ARNT2, ARSI, ASF1B, ASPM, ATAD2, ATAD5, ATF3, ATP10D, ATP13A3, ATP8B1, ATP9A, AUNIP, AURKA, AURKB, AXL, B3GALNT1, B3GALT2, BAIAP2L1, BARD1, BCL2, BCL7A, BDKRB2, BDNF, BEND7, BIRC3, BIRC5, BLM, BMAL2, BMPER, BMPR1B, BNIP1, BORA, BRCA1, BRCA2, BRIP1, BTBD3, BTG3, BUB1, BUB1B, C12orf75, C18orf54, C21orf91, C2CD5, C3orf52, C4orf46, C5orf34, C6orf132, C9orf40, CACNB4, CACYBP, CALM2, CAP2, CAPG, CAPN2, CARD10, CASP1, CAVIN4, CBX5, CCDC112, CCDC149, CCDC15, CCDC150, CCDC18, CCDC186, CCDC34, CCDC81, CCDC85C, CCNB1, CCNB2, CCND1, CCNE2, CCNF, CCP110, CD9, CDC20, CDC25A, CDC25C, CDC42EP4, CDC45, CDC6, CDC7, CDCA2, CDCA3, CDCA4, CDCA5, CDCA7L, CDCA8, CDH6, CDK1, CDK2, CDKN3, CDT1, CEMIP, CENPA, CENPE, CENPF, CENPH, CENPI, CENPK, CENPL, CENPN, CENPO, CENPQ, CENPU, CENPW, CEP112, CEP128, CEP135, CEP152, CEP170, CEP55, CFAP20DC, CFL2, CHAF1A, CHAF1B, CHEK1, CHST15, CIP2A, CIT, CKAP2, CKAP2L, CKAP5, CKS1B, CKS2, CLDN11, CLIC1, CLIP1, CLOCK, CLSPN, CNGA3, CNN1, CNTN1, CNTRL, COBLL1, COL13A1, COPS3, CORO1C, CPAP, CPED1, CPNE2, CPT1A, CRABP2, CSE1L, CSPG4, CTNNAL1, CWC22, CXCL12, CXCL2, CXCL5, CXCL8, CYLD, DAAM1, DAB1, DAB2, DACT1, DBF4, DBF4B, DCK, DCLRE1A, DCLRE1B, DDIAS, DDIT4L, DDX60, DDX60L, DEK, DENND1B, DEPDC1, DEPDC1B, DES, DGKI, DHFR, DIAPH1, DIAPH3, DIRAS1, DLG1, DLGAP5, DMC1, DMPK, DNA2, DNAJC9, DNMT3B, DOCK10, DOCK11, DOCK2, DOCK7, DOK5, DONSON, DOP1B, DSN1, DSP, DTL, DUSP14, DUSP16, DYNC2I2, E2F1, E2F7, E2F8, ECI2, ECT2, EHBP1L1, EHD4, EIF5A2, ELOVL2, EML1, EMP2, EMP3, ENPP1, EPG5, EPHA2, ERBB3, ERCC6L, ERF, ERFE, ERMN, ESCO2, ESM1, ESPL1, ETV5, EVA1A, EVI2A, EXO1, EXO5, EXOSC9, EXT1, EXTL1, EZH2, EZR, F2R, FAM111A, FAM111B, FAM171A1, FAM180A, FAM3C, FANCA, FANCB, FANCD2, FANCI, FAR2, FBXO48, FBXO5, FCRLA, FCRLB, FEN1, FERMT1, FERRY3, FGD6, FGF1, FGF2, FGF5, FGF9, FHL2, FHOD3, FIGNL1, FILIP1L, FIRRM, FLI1, FMN1, FMN2, FMNL3, FNDC4, FNIP2, FOSB, FOSL1, FOXL1, FOXM1, FOXP1, FRMD4A, FRMD6, FRMPD4, FSD1L, FST, FUBP1, FUS, G2E3, GABBR2, GALNT12, GALNT5, GAR1, GAS2L3, GATA6, GBP1, GBP2, GBP3, GDF10, GEM, GEN1, GFPT1, GINS1, GINS2, GINS3, GINS4, GIPC2, GJC1, GLIPR1, GLIS2, GNA13, GNPNAT1, GOT1, GPD2, GPER1, GPSM3, GRAMD1B, GREM1, GREM2, GTPBP2, GTSE1, GYG1, H1-1, H1-2, H1-3, H1-5, H2AC13, H2AC14, H2AC16, H2AC4, H2AC8, H2AX, H2BC11, H2BC12, H2BC12L, H2BC13, H2BC14, H2BC15, H2BC17, H2BC18, H2BC21, H2BC3, H2BC9, H3C10, H3C12, H3C13, H3C14, H3C15, H3C2, H3C4, H3C6, H3C8, H4C1, H4C15, H4C3, H4C4, H4C9, HAPLN1, HAS2, HAUS5, HAUS8, HDAC9, HELLS, HERC3, HHIP, HINT3, HIVEP1, HJURP, HMGA1, HMGA2, HMGB2, HMMR, HNRNPD, HNRNPDL, HNRNPH3, HOMER2, HRH1, HSD3B7, HSPB7, HSPB8, HUNK, HYI, HYLS1, IER2, IER3, IFI16, IFIT1, IFIT2, IFIT3, IGFBP3, IGFBP5, IHO1, IL11, IL13RA2, IL15RA, IL1A, IL33, IL6, IL7R, INCENP, ING3, INHBA, INKA1, INSYN2B, IPO5, IQCJ-SCHIP1, IQGAP1, IQGAP3, IRF1, ITGA2, ITGA3, ITGB3, ITGB8, ITPR3, ITSN2, JUN, KAT2B, KATNAL1, KCNC4, KCND2, KCNJ15, KCNK2, KCNMA1, KCNQ5, KCTD16, KCTD20, KCTD4, KCTD9, KDELR3, KHDRBS3, KIAA1549L, KIF11, KIF14, KIF15, KIF18A, KIF18B, KIF20A, KIF20B, KIF22, KIF23, KIF24, KIF2C, KIF4A, KIF4B, KIFC1, KIFC3, KLF11, KLF16, KLF2, KLHDC8B, KMT5A, KMT5B, KNL1, KNTC1, KPNA2, KRAS, KRT14, KRT16, KRT18, KRT19, KRT34, KRT81, KRTAP2-3, LACC1, LAMC2, LDB2, LGR4, LHX8, LIG1, LIMS1, LIN54, LIN7A, LIN9, LITAF, LMNB1, LMO7, LOXL4, LPCAT2, LPXN, LRR1, LRRC2, LRRC32, LRRC49, LRRC8C, LRRFIP1, LRRN4CL, LTBP2, LYPD1, MAB21L3, MAD2L1, MALL, MALT1, MAP1A, MAP3K1, MAP3K7CL, MAPK13, MAPK3, MARCHF4, MASTL, MBOAT2, MBP, MCF2L, MCM10, MCM2, MCM3, MCM4, MCM5, MCM6, MCM7, MCM8, MCPH1, MCUB, MEAK7, MEF2C, MELK, MEOX2, MEST, MET, METTL4, MFAP2, MGLL, MGME1, MICAL2, MICALL1, MIS18BP1, MISO1, MKI67, MKX, MMP1, MMP16, MMS22L, MND1, MNS1, MOK, MORC4, MORF4L1, MPHOSPH9, MRPS6, MSANTD3, MSH2, MSRA, MTBP, MTFR2, MTMR11, MXD3, MYBL1, MYBL2, MYCT1, MYEOV, MYH10, MYH15, MYH2, MYO1B, MYO6, MYOF, MZT1, N4BP2, NCAPG, NCAPG2, NCAPH, NCEH1, NCF2, NCKAP5, NDC80, NDE1, NEDD1, NEDD9, NEIL3, NEK2, NEK7, NET1, NGEF, NGF, NHLRC2, NIBAN1, NIPAL3, NIPSNAP3A, NLRC5, NMI, NMNAT2, NMT2, NOSTRIN, NOTCH1, NOTCH3, NR1D2, NR2C2AP, NR3C2, NRAS, NRG1, NRK, NRM, NSD2, NT5C2, NT5E, NTM, NTN4, NTNG1, NTRK3, NUF2, NUP107, NUP205, NUSAP1, OGFRL1, OPCML, OPTN, ORAI2, ORC6, OSBPL3, OSBPL8, OXTR, P3H2, PABIR3, PABPC4L, PAK1, PARP2, PARP9, PARPBP, PATJ, PBK, PBRM1, PCLAF, PDCD1LG2, PDCD4, PDCL3, PDE1C, PDE5A, PDIK1L, PDLIM3, PDP1, PEAR1, PER2, PER3, PGAP4, PHACTR2, PHF19, PHIP, PHLDB2, PHLPP1, PHTF2, PI4K2B, PIMREG, PIP4K2A, PIP5KL1, PKMYT1, PKN3, PKP4, PLAT, PLEK2, PLEKHG4, PLK1, PLK3, PLK4, PLP2, PLS3, PMAIP1, POC1A, PODXL, POLA1, POLA2, POLD3, POLE, POLE2, POLQ, PPFIBP1, PPFIBP2, PPIP5K1, PPP1R12A, PPP1R13L, PPP2R3A, PRAG1, PRC1, PRICKLE1, PRIM1, PRIM2, PRKCA, PRPS1, PRPS1L1, PRR11, PRR15, PRR16, PRR5, PRSS12, PRTFDC1, PSG3, PSG4, PSG5, PSMC3IP, PTAR1, PTGIR, PTGS2, PTPRB, PTPRF, PTPRH, PTPRQ, PTPRR, PTS, PTTG1, PTTG2, PYROXD1, RAB27A, RAB3B, RACGAP1, RAD18, RAD51, RAD51AP1, RAD54B, RALB, RAP1B, RARB, RARG, RASA4, RASSF2, RASSF9, RBL1, RBM24, RBM7, RCAN1, RCAN2, RELN, RETREG1, RFC3, RFC4, RFC5, RFLNB, RFX8, RGMB, RGN, RGS20, RGS4, RGS7, RGS7BP, RHEBL1, RHOJ, RIF1, RIN2, RIN3, RMI1, RMI2, RNASEH2A, RND3, RPL39L, RPS6KA5, RRM1, RRM2, RTKN2, RTTN, RUMY1, RUMY2, RUMY4, RWDD2A, SACK1D, SAMD12, SAMD3, SAMD9L, SANBR, SASS6, SCAPER, SCFD2, SCML2, SCN8A, SCN9A, SCUBE3, SDC1, SDC4, SEL1L3, SEMA3A, SEMA3D, SEMA6D, SEMA7A, SENP1, SENP7, SERAC1, SERPINB2, SERPINB7, SERPINE1, SERTAD2, SERTAD4, SGCG, SGK3, SGMS2, SGO1, SGO2, SH2D4A, SH3BGR, SH3TC2, SHCBP1, SHROOM3, SIPA1L3, SKA1, SKA2, SKA3, SLC16A7, SLC20A1, SLC20A2, SLC22A15, SLC39A10, SLC49A3, SLC4A4, SLC4A7, SLC5A3, SLC7A1, SLC9A7, SLFN11, SMAD3, SMAGP, SMC2, SMC3, SMC4, SMS, SMTN, SMURF2, SNX6, SOCS3, SP100, SPAG5, SPC24, SPC25, SPDL1, SPEG, SPOCD1, SRSF7, SSX2IP, STAC, STAG1, STAG3, STEAP3, STIL, STING1, STK32B, STMN1, STMN3, STPG1, STX2, SUV39H1, SUV39H2, SVIL, SYNE1, SYNE3, SYNJ2, SYT14, SYTL3, TACC3, TAF1A, TAF9B, TANGO6, TARDBP, TBC1D15, TBC1D2, TCF19, TCF7, TDRD7, TEAD4, TEDC1, TEK, TENM2, TEX30, THBD, THSD1, TIAM2, TICRR, TIMELESS, TIMP3, TJP1, TJP2, TK1, TMCC2, TMEM106C, TMEM178B, TMEM200A, TMEM237, TMPO, TNFAIP2, TNFRSF11B, TNXB, TOP2A, TPMT, TPX2, TRAIP, TRAK1, TRDMT1, TRIB3, TRIM59, TRIM6, TRIML2, TRIP13, TRMT13, TROAP, TRPC4, TRPV2, TSPAN13, TSPAN2, TTK, TUBA1B, TUBA1C, TUFT1, UACA, UBALD2, UBE2C, UBE2T, UHRF1, UNC13A, UPP1, USP1, UTP25, UTRN, VAT1, VDR, VEPH1, VRK1, VSIR, VSTM2L, VWA8, WARS1, WDFY1, WDHD1, WDR62, WDR76, WDSUB1, WNT2, WSB2, WWP2, XRCC2, YWHAH, YWHAZ, ZBTB18, ZCCHC8, ZDHHC2, ZGRF1, ZNF217, ZNF281, ZNF367, ZNF492, ZNF624, ZNF714, ZNF724, ZNF738, ZNF85, ZNF93, ZWILCH, ZWINT

Column: 41598_2019_42005_MOESM4_ESM.xlsx-Upregulated_Total-Cell_cycle_genes_are_downregulated_after_adipogenic_triggering_in_human_adipose_tissue-derived_stem_cells_by_regulation_of_mRNA_abundance; 41598_2019_42005_MOESM4_ESM.xlsx-Upregulated_Total-Unnamed_6; 41598_2019_42005_MOESM4_ESM.xlsx-Upregulated_Total-Unnamed_16
Caption: 551 genes were identified as upregulated and 942 as downregulated in total mRNA (Table **S3**)  Supplementary Table S3
Genes (548): A2M, AACS, ABCA1, ABCA8, ABCC2, ABCD2, ABHD17B, ABHD6, ACACA, ACAT2, ACKR3, ACOT1, ACSL1, ACSL3, ACSS2, ACTA2, ADAMTS9, ADM, ADRA2C, AGPAT4, AKAP13, AKR1C1, AKR1C2, AKR1C3, AKR1C4, ALDH1A1, ALDH2, ALDH6A1, ALDOC, ALG5, ALOX15B, ANAPC16, ANGPT1, ANGPTL1, ANGPTL4, ANKRD28, AOX1, APCDD1, APH1B, APOL2, AR, ARHGEF26, ARRDC3, ARSD, ARV1, ASS1, ATOH8, ATP8B4, BCDIN3D, BCL6, BDH1, BEST1, BEX3, BMAL1, BNIP3, BRINP1, BTG1, BTG2, C1GALT1C1, C1QTNF1, C1orf21, C3orf18, CA12, CACHD1, CACNA1G, CADPS2, CAMK2N1, CARMIL1, CAT, CBR4, CCDC69, CCK, CCNG1, CCNG2, CCR7, CD1D, CDH20, CDKN1C, CDON, CEBPB, CEBPD, CFAP69, CFH, CHCHD7, CHL1, CHMP1B, CHRDL1, CHRNG, CHST2, CHST7, CHSY3, CIDEC, CKB, CNR1, COA5, COL11A1, COL18A1, COL4A1, COL4A2, COL8A1, CPM, CREB3L4, CRISPLD2, CRLF1, CRYAB, CSF1, CTNNB1, CUTC, CYB561A3, CYP19A1, DCHS2, DCN, DCXR, DDIT4, DEPP1, DEPTOR, DGKQ, DHCR24, DHCR7, DIPK2A, DKK1, DNAI4, DNER, DNHD1, DOK6, DPT, DPYSL4, DUSP1, DUSP10, DUSP4, ECE2, EDEM2, EDNRA, EDNRB, ELF1, ELOVL5, ENPEP, EOGT, EPAS1, EPDR1, EPHX1, ERRFI1, EVA1C, EXTL2, EYA4, FADS1, FADS2, FADS3, FAM162A, FAM167A, FAM43A, FAM53B, FASN, FAT4, FBLN5, FBN2, FGD4, FGF7, FGFR1, FKBP5, FMNL2, FOXO1, FOXO3, FPR1, FRAS1, FTH1, FYN, FZD1, FZD4, FZD8, G0S2, GALM, GALNT15, GALNT17, GAREM1, GAS1, GASK1B, GCAT, GCDH, GCH1, GDF11, GFPT2, GGT5, GLRX, GLUL, GNG2, GOPC, GPC3, GPC4, GPD1L, GPR155, GPRC5C, GREB1L, GSR, GSTA4, GSTM3, GSTZ1, GYS1, H2AJ, H4C16, HAND2, HAS1, HDAC4, HEXD, HEY1, HILPDA, HIP1, HIPK2, HLX, HMGCR, HMGCS1, HMGN3, HMOX1, HPD, HS6ST1, HSD11B1, HSD17B7, HSPA2, HTRA3, ID1, ID3, IDH1, IDI1, IDUA, IFI44L, IFI6, IFNGR1, IGF1, IGFBP4, IL18R1, IL1R1, IL33R, IMPA2, INSIG1, INSIG2, IP6K2, IRAK3, IRF2BP2, IRS2, ITGA5, ITGA9, ITPR1, JAGN1, JTB, KCNB1, KCNE4, KCNJ8, KIF26B, KLF15, KLF9, KLHL4, LAMA2, LAMA3, LAMB1, LDAF1, LDHA, LDLR, LDLRAD4, LEP, LETMD1, LIPG, LMCD1, LMO3, LPAR1, LPCAT1, LPL, LRIG3, LRRC1, LSS, LTBP1, MAN1A1, MAOA, MAP2K6, MAP3K5, MARCKSL1, MEIS3, METRN, METTL25B, MGP, MGST1, MID1, MID1IP1, MLLT3, MMD, MME, MMP15, MMP17, MORF4L2, MPPE1, MPZL1, MRPL41, MSMO1, MSX1, MT1E, MT1F, MT1G, MT1M, MT1X, MT2A, MUC13, MVD, MVK, MYCBP2, MYLIP, NABP1, NADSYN1, NAT14, NEB, NEBL, NEFL, NFIL3, NFKBIA, NID1, NID2, NIT1, NNMT, NOG, NPR1, NPTX1, NPY1R, NRCAM, NRN1, NRP2, NUDT18, OBSL1, OSBPL5, OSBPL7, OSR2, P4HA3, PACSIN2, PARM1, PARP8, PATZ1, PC, PCDH7, PCDH9, PCDHB2, PCSK5, PCSK9, PCYOX1L, PCYT2, PDE10A, PDE3A, PDE4B, PDE4D, PDE7B, PDGFD, PDK4, PDZRN3, PEDS1, PEG10, PENK, PER1, PEX16, PFKFB4, PGD, PGK1, PHC2, PID1, PIK3C2B, PIK3IP1, PIK3R1, PIK3R3, PIR, PITPNC1, PKDCC, PLIN2, PLPP1, PLXDC2, PLXNA4, PNRC1, POGLUT1, POP5, PORCN, PPARGC1A, PPFIA4, PPP1R3C, PRELP, PRICKLE2, PRKCH, PROCR, PROSER2, PRR5L, PRRG1, PRUNE2, PTGER2, PTGR1, PTK2B, PTPRG, PTPRU, QRICH2, RAB11FIP3, RAB13, RAB20, RAB5IF, RAP2A, RASD1, RASL11A, RASL11B, RASSF4, RDH11, RERG, RETSAT, REV3L, REX1BD, RGCC, RGS2, RHOBTB3, RNF144A, RNF145, RNF150, ROR2, ROS1, RPL13A, RTL8C, RWDD2B, S100P, S1PR3, SAA1, SAMHD1, SAMTOR, SAT1, SCARA5, SCD, SCD5, SELENBP1, SESN1, SESN3, SF3B5, SFRP1, SH3D19, SH3PXD2B, SH3RF3, SHOX2, SLC19A2, SLC1A3, SLC22A17, SLC25A45, SLC26A6, SLC27A3, SLC2A13, SLC35D1, SLC35F2, SLC38A4, SLC40A1, SLC43A2, SLC44A1, SLC66A3, SLC6A8, SLC7A8, SLIRP, SMARCD2, SMIM3, SMOC2, SMOX, SNAI2, SORBS1, SORBS2, SORT1, SOX4, SPAG4, SPHK1, SPON1, SPON2, SPRY1, SQLE, SRD5A3, SRPX, SRPX2, ST3GAL1, STARD4, STAT5A, STC1, STEAP1, STIM1, STK17B, STMN2, STON1, SULF2, SURF1, SV2A, SVEP1, SYNDIG1, TBC1D16, TBC1D8, TBX2, TCEAL1, TCEAL3, TCEAL4, TEX2, TFRC, TGFBR3, THY1, TMEM100, TMEM119, TMEM135, TMEM144, TMEM14A, TMEM14B, TMEM150C, TMEM158, TMEM161A, TMEM164, TMEM256, TMEM42, TMEM45A, TMEM50B, TMEM59L, TMEM64, TMEM86A, TMT1A, TMTC1, TNC, TNFRSF10D, TNFRSF19, TPST1, TRADD, TRAF3IP2, TRIAP1, TRIM52, TSC22D3, TSKU, TST, TTC39C, TTPAL, TUT4, TWIST2, TXNDC5, TXNIP, UGP2, USP53, UST, WASF3, WNT5A, YPEL2, ZBTB1, ZBTB16, ZBTB25, ZC3H12D, ZCCHC24, ZFHX3, ZFP36L1, ZFYVE19, ZMAT4, ZNF395, ZNF425, ZNF462, ZNF608

Column: 41598_2019_42005_MOESM4_ESM.xlsx-Downregulated_Total-Unnamed_6; 41598_2019_42005_MOESM4_ESM.xlsx-Downregulated_Total-Unnamed_16
Caption: 551 genes were identified as upregulated and 942 as downregulated in total mRNA (Table **S3**)  Supplementary Table S3
Genes (932): A4GALT, AAK1, ABL2, ABR, ABRACL, ADAM19, ADAMTS10, ADAMTS6, ADAMTSL1, ADAMTSL3, ADCY7, ADGRD1, ADGRF5, ADGRL4, ADORA1, ADPRS, ADTRP, AEBP1, AFAP1, AFF3, AFG2A, AHNAK2, AIDA, AJUBA, AK5, AKT3, ALKBH8, ALPK2, ALS2CL, ANKRD1, ANLN, ANP32B, ANP32E, ANXA1, ANXA3, AOPEP, AP1S2, APBB1, APBB1IP, APCDD1L, APOL6, APOLD1, AQP1, ARHGAP11A, ARHGAP11B, ARHGAP19, ARHGAP20, ARHGAP22, ARHGAP23, ARHGAP26, ARHGEF2, ARHGEF28, ARHGEF40, ARL4C, ARNT2, ARSI, ASAP2, ASB1, ASF1B, ASPM, ATAD2, ATAD5, ATF3, ATP10D, ATP13A3, ATP8B1, ATP9A, AUNIP, AURKA, AURKB, AXL, B3GALNT1, B3GALT2, BARD1, BCAP29, BCL2, BCL7A, BDKRB2, BDNF, BEND7, BIRC5, BLM, BLTP3A, BMAL2, BMPER, BNC1, BNIP1, BRCA1, BRCA2, BRIP1, BTG3, BUB1, BUB1B, BUD13, C12orf75, C18orf54, C21orf58, C2CD5, C4orf46, C5orf34, C6orf132, CALM2, CAP2, CAPG, CAPN2, CARD10, CAVIN4, CBR3, CBX5, CCBE1, CCDC124, CCDC149, CCDC15, CCDC18, CCDC186, CCDC34, CCDC88A, CCIN, CCNA2, CCNB1, CCNB2, CCND1, CCNF, CCP110, CD44, CD9, CDC20, CDC25A, CDC25B, CDC25C, CDC42EP4, CDC45, CDC6, CDC7, CDCA2, CDCA3, CDCA4, CDCA5, CDCA7L, CDCA8, CDH6, CDK1, CDK2, CDK5RAP2, CDKN3, CDT1, CEMIP, CENPA, CENPE, CENPF, CENPI, CENPK, CENPM, CENPN, CENPO, CENPQ, CENPU, CENPW, CEP112, CEP128, CEP135, CEP152, CEP170, CEP41, CEP55, CEP78, CFAP20DC, CFL2, CHAF1A, CHAF1B, CHMP6, CHST15, CHTF18, CIP2A, CISH, CIT, CKAP2, CKAP2L, CKAP5, CKS2, CLDN11, CLIC1, CLIP1, CLSPN, CMC2, CNKSR2, CNN1, CNTN1, COBLL1, COL13A1, COLEC12, COPG2, COPS6, CORO1C, CPEB3, CPED1, CPNE2, CPT1A, CRABP2, CREB3L1, CRIP2, CSPG4, CTCF, CTNNAL1, CWC22, CXCL12, CXCL8, CYGB, CYLD, CYP26B1, DAB1, DAB2, DACT1, DCAF15, DCK, DCLRE1B, DDIAS, DDIT4L, DDX11, DDX39A, DDX60, DDX60L, DEK, DENND1B, DEPDC1, DES, DHFR, DIAPH1, DIAPH3, DIRAS1, DKC1, DLC1, DLG1, DLG3, DLGAP4, DLGAP5, DNAH5, DNAJB1, DNAJC7, DOCK10, DOCK2, DOK5, DONSON, DOP1B, DSN1, DSP, DST, DTL, DTX3L, DUSP14, DUSP16, DVL1, DYNC2I2, DYNLL1, E2F1, E2F7, ECT2, EEIG1, EHBP1L1, EHD1, EHD4, EIF5B, ELOVL2, EMP2, EMP3, EPB41, EPG5, EPHA2, EPHA5, EPS8L2, ERBB3, ERCC2, ERCC6L, ERF, ESCO2, ESM1, ESPL1, ETV5, EVA1A, EXO1, EXT1, EXTL1, EZH2, EZR, F2R, FAM111A, FAM111B, FAM171A1, FAM180A, FAM3C, FANCA, FANCD2, FANCI, FBXO5, FCHSD2, FCRLA, FCRLB, FEN1, FERMT1, FGF1, FGF2, FGF5, FGF9, FHL2, FHOD3, FIGNL1, FILIP1L, FLNB, FLNC, FMN1, FMN2, FMNL3, FNDC4, FNIP2, FOSL1, FOXJ2, FOXM1, FOXP1, FRMD4A, FRMD6, FRMPD1, FST, FUS, FXYD5, FYCO1, G2E3, GAB2, GABBR2, GALNT12, GALNT5, GAS2L3, GBP1, GBP2, GBP3, GEN1, GFPT1, GFRA1, GINS1, GINS2, GINS3, GJC1, GLIPR1, GMEB1, GPD2, GRAMD1B, GREM1, GREM2, GRIN2A, GRK6, GRPR, GTPBP2, GTSE1, GYG1, H1-1, H1-2, H1-3, H1-5, H2AC13, H2AC14, H2AC16, H2AC19, H2AC7, H2AC8, H2AX, H2BC11, H2BC12, H2BC13, H2BC14, H2BC15, H2BC17, H2BC18, H2BC21, H2BC3, H2BC9, H3C12, H3C14, H3C15, H3C2, H3C3, H3C8, H4C1, H4C13, H4C14, H4C15, H4C4, H4C9, HAPLN1, HAUS8, HEG1, HELLS, HERC3, HHIP, HINT3, HIVEP1, HJURP, HK1, HMGA1, HMGA2, HMMR, HNRNPD, HNRNPH3, HNRNPR, HRH1, HSP90AA1, HSPA12A, HSPA1A, HSPB7, HSPB8, HYI, HYLS1, IER3, IFI16, IFIT1, IFIT2, IFIT3, IGFBP3, IGFBP5, IL13RA2, IL20RB, IL6, IL7R, INCENP, ING3, INHBA, INSYN2B, IQCJ-SCHIP1, IQGAP3, IRAG1, IRF1, ITGA2, ITGA3, ITGB8, ITPR3, JADE2, JADE3, JUN, KAT2B, KAT6A, KATNAL1, KBTBD2, KCND2, KCND3, KCNK2, KCNMA1, KCNN4, KCNQ5, KCTD16, KHDRBS3, KIAA1549L, KIAA1671, KIF11, KIF14, KIF15, KIF16B, KIF18A, KIF18B, KIF20A, KIF20B, KIF22, KIF23, KIF24, KIF2C, KIF4A, KIF4B, KIFC1, KIFC3, KIT, KLF11, KLF2, KLHDC8B, KMT5A, KNL1, KNTC1, KPNA2, KPNB1, KRAS, KRT14, KRT16, KRT18, KRT19, KRT34, KRT8, KRT81, LACC1, LAMC2, LCOR, LDB2, LGR4, LIF, LIG1, LIMS1, LIN54, LIN9, LMNA, LMNB1, LMNB2, LMO7, LOXL1, LOXL2, LOXL4, LRATD2, LRRC15, LRRC2, LRRC32, LRRC49, LRRC8A, LRRC8C, LRRFIP1, LTBP2, LYPD1, MAD2L1, MAFF, MAFK, MAGI1, MAGOH, MALL, MAP1A, MAP3K7CL, MAP7D1, MAPK13, MAPK3, MARCHF4, MASTL, MATN2, MBOAT2, MBP, MCF2L, MCM10, MCM2, MCM4, MCM5, MCM6, MCM7, MCM8, MCUB, MDC1, MDGA1, ME3, MEAK7, MEF2C, MELK, MEOX2, MEST, MET, METTL4, MGLL, MICAL2, MICALL1, MIS18BP1, MKI67, MMP1, MMP16, MMS22L, MSANTD3, MSH2, MSRA, MTBP, MTMR1, MTMR11, MXD3, MXRA5, MYBL1, MYBL2, MYCT1, MYEF2, MYH1, MYH10, MYH15, MYH2, MYO1B, MYO1C, MYOF, MZT1, NAGK, NCAPD3, NCAPG, NCAPG2, NCAPH, NCAPH2, NCEH1, NCKAP5, NDC80, NEDD1, NEDD9, NEIL3, NEK2, NEK7, NEMP1, NES, NET1, NFAT5, NGEF, NGF, NHLRC2, NIBAN1, NIPAL3, NLRC5, NLRP10, NMNAT2, NOTCH1, NOTCH3, NPAS1, NR1D2, NR3C2, NRDE2, NRG1, NRIP3, NRK, NSD2, NT5E, NTM, NTMT1, NTN4, NTRK3, NUF2, NUP153, NUP62, NUSAP1, OGFRL1, OPCML, OPTN, ORAI2, ORC6, OSBPL3, OSBPL8, OXTR, P3H2, PAK1, PAMR1, PARP14, PARP2, PATJ, PATL1, PBK, PBRM1, PCDHGC3, PDCD1LG2, PDCD5, PDE1C, PDE5A, PDGFA, PDP1, PEA15, PEAR1, PER3, PFDN4, PGRMC2, PHF13, PHF19, PHIP, PHLDB2, PHLPP1, PHTF2, PIK3CD, PIMREG, PIP4K2A, PKMYT1, PKN1, PKP4, PLAT, PLAU, PLAUR, PLCB1, PLEKHG4, PLIN3, PLK1, PLK2, PLK4, PLP2, PLS3, PMM1, PMVK, POC1A, PODXL, POLA1, POLA2, POLD3, POLE, POLQ, POTEJ, PPFIBP2, PPIP5K1, PPP1R13L, PPP1R15A, PPP1R18, PPP2R3A, PRAG1, PRC1, PRG4, PRICKLE1, PRKACA, PRKCA, PRPS1, PRR11, PRR15, PRR16, PRSS12, PRTFDC1, PSG3, PSG4, PSG5, PSIP1, PTGIR, PTGS2, PTPRB, PTPRF, PTPRH, PTPRQ, PTTG1, PTTG2, PUM2, QSER1, RAB14, RAB27A, RAB3B, RAB7A, RAC2, RACGAP1, RAD18, RAD51, RAD51AP1, RAPGEF3, RARG, RASA4, RASSF2, RBL1, RBM24, RCAN1, RCAN2, RELN, RFC2, RFC3, RFLNB, RFX8, RGMB, RGS4, RGS7, RHOC, RHOJ, RIF1, RIN2, RIN3, RMI1, RNASEH2A, RPA1, RRM1, RRM2, S100A4, SACK1D, SACK1G, SAMD12, SAMD9L, SANBR, SASS6, SCML2, SCN8A, SCN9A, SCUBE3, SDC1, SDC4, SEL1L3, SEMA3D, SEMA7A, SENP7, SERAC1, SERINC5, SERPINB2, SERPINE1, SERTAD2, SERTAD4, SETSIP, SF1, SFMBT1, SGCG, SGMS2, SGO1, SGO2, SH2D4A, SH3KBP1, SHCBP1, SHROOM3, SIPA1L3, SIX4, SKA1, SKA2, SKA3, SLC16A7, SLC20A1, SLC20A2, SLC22A15, SLC25A25, SLC29A1, SLC4A4, SLC5A3, SLC6A6, SLC6A9, SLC7A1, SLC7A14, SLC9A7, SLCO2A1, SLFN11, SLIT2, SMAD3, SMAGP, SMARCAL1, SMC2, SMC3, SMC4, SMS, SMTN, SMURF2, SNX30, SNX9, SOCS3, SPAG5, SPC24, SPC25, SPDL1, SPIN4, SPOCD1, SPRYD3, SPTBN5, SSX2IP, ST3GAL5, STAG1, STEAP3, STIL, STING1, STK32B, STMN1, STMN3, STPG1, STX2, SUN1, SUN2, SUV39H1, SVIL, SYNE1, SYNE3, SYNJ2, SYT7, SYTL3, TACC3, TANGO6, TBC1D2, TCEA3, TCERG1, TCF19, TCF4, TCHP, TEAD4, TEF, TEK, TENM2, TENT4A, THBD, TIAM1, TIAM2, TIMELESS, TIMP3, TJP1, TJP2, TK1, TLK1, TM4SF1, TMEM106C, TMEM200A, TMEM237, TMPO, TNFAIP2, TNFRSF11B, TNFRSF12A, TNXB, TOP2A, TPX2, TRAF2, TRAIP, TRAK1, TRIB3, TRIM59, TRIM6, TRIP13, TROAP, TRPC4, TRPV2, TSPAN2, TSPAN4, TTC7B, TTK, TUB, TUBA1B, TUBA1C, TUBB4B, TUFT1, TYMS, UACA, UBE2B, UBE2C, UGDH, UHRF1, UNC13A, USP1, USP13, UTP25, UTRN, VAT1, VDR, VEPH1, VSIR, WARS1, WDHD1, WDR62, WNT2, WNT5B, WWP2, XPO7, XRCC1, XRCC2, YEATS4, YWHAH, YWHAZ, ZBTB18, ZCCHC8, ZDHHC2, ZGRF1, ZNF217, ZNF326, ZNF367, ZNF507, ZNF624, ZWILCH, ZWINT
